Paper: PMC13656565
Source: Rummagene, which extracts columns of genes from supplementary tables. Genes are given as human symbols even where the study used another organism, and not in the table's order.

Column: v1.xml-Table_3-Mapped_gene
Genes (8): AKAP6, MKLN1, PRLHR, RAB42, RNF207, SCN5A, TBX20, TRIP6

Column: 13148_2026_2188_MOESM1_ESM.xlsx-Table_S11-Unnamed_1
Genes (10): AKAP6, MKLN1, OBSCN, PRLHR, RAB42, RNF207, SCN5A, TBX20, TNIK, TRIP6
